Source: Rummagene, which extracts columns of genes from supplementary tables. Genes are given as human symbols even where the study used another organism, and not in the table's order.

Genes (235): ABCA2, ABCG2, ADAM10, ADAM12, ADAM17, ALCAM, ALDH1L1, ALDH5A1, AMH, AMIGO3, AP2A1, AP2B1, APLP1, APLP2, APP, AQP1, AQP4, AR, ASIC3, ATF3, ATP1A1, AVP, BACE1, BAX, BDNF, BICD1, BMP2, BMP4, BMP7, BRAF, CAT, CBL, CCK, CCT5, CD14, CD24, CD27, CD34, CD36, CD40, CD44, CD47, CD63, CD68, CD74, CDH19, CDH2, CDK5, CHAT, CHL1, CLOCK, CNTF, CNTNAP2, COL8A1, COL8A2, CRABP1, CXCR1, CXCR2, DBH, DCX, DHH, DISC1, DLX1, DMP1, DYRK1B, E2F1, E2F4, EFEMP1, EGF, EGFR, EGR1, EMX1, EMX2, ETV5, FAAH, FADD, FAIM, FAS, FASN, FGF1, FGF2, FGF8, FGF9, FGFR1, FGFR3, FGFR4, FKBP4, FKBP5, FNDC5, FOXC2, FOXG1, GAL, GALR1, GALR2, GALR3, GAP43, GDNF, GFAP, GHRH, GIT1, GIT2, GNB4, HAP1, HDAC2, HES1, HGF, HMGB1, HOXB13, HOXC4, HOXD8, HPSE, HSPB1, IGF1, ILK, IRS2, ISL1, JAK2, JUN, KLF4, L1CAM, LDLR, LGR5, LHX8, LIF, LIMK1, LRP1, MAG, MAGEL2, MAL, MAP1B, MAP2, MBP, MDM2, MEN1, MIF, MMP13, MMP2, MMP3, MMP9, MPZ, MSX1, MYCN, NANOG, NEFL, NES, NF1, NF2, NFATC4, NGF, NGFR, NOD1, NOD2, NOTCH3, NPY, NQO1, NRAS, NRG1, NRG3, NSF, NTF3, NTRK1, NTRK2, NTRK3, PAX2, PAX3, PAX6, PCNA, PDE4D, PDK1, PDLIM1, PFN1, PGP, PHOX2B, PLP1, PMP22, POU3F1, PRRX1, PSIP1, PTEN, PTX3, RAF1, REST, RET, RTN4, S100B, SCAP, SCN1B, SCN2B, SCN3B, SCN8A, SCRG1, SHH, SOD1, SORCS2, SOX10, SOX2, SOX9, SP1, SPP1, SPTLC1, SSTR3, STAT1, STAT2, STAT3, TBP, TCOF1, TFAP2A, TH, TLR2, TLR3, TLR4, TNF, TNPO3, TP53, TP63, TRAF2, TRAF4, TRAF6, TRPA1, TRPC1, TRPC5, TRPC6, TRPV1, TSC2, TUBB3, TWIST1, VDR, VGF, VIP, WDR5, WNK1, WNK3, XIAP, YY1, ZEB1
Column: 41598_2020_72061_MOESM2_ESM.docx-0-Table_S1_Datamined_genes_n_235_and_frequencies_in_the_literature_HGNC_HUGO_gene_nomenclature_committee
Caption: total of 235 genes associated to p75NTR and its role in neuronal signaling (Tables **S1**)  Supplementary Information 2

Paper: PMC7486379
